Paper: PMC11549467
Gene lists read by software from the paper's tables and supplementary files (Rummagene). Names were converted to human gene symbols, whatever the organism studied; row order is not kept.

Column: 42003_2024_7125_MOESM4_ESM.xlsx-Fig2N-Unnamed_0
Genes (5): DLG4, GRIA1, GRIA2, GRIN2B, SYP
